Paper: PMC12572227 (part 2 of 2)
Gene lists read by software from the paper's tables and supplementary files (Rummagene). Names were converted to human gene symbols, whatever the organism studied; row order is not kept.

Column: 41598_2025_21778_MOESM6_ESM.xlsx-SPlasma_Analysis_1-Gene; 41598_2025_21778_MOESM6_ESM.xlsx-SPlasma_Analysis_2-Gene
Genes (102): FUCA1, S100A2, APOH, IL6ST, LRP2, HEXA, APLP2, S100P, S100A12, MANBA, F11R, OGN, AMBP, GRN, PFN1, PRSS8, RNASE9, MAN1A1, DHODH, ANXA1, CREG1, S100A8, GLA, ALB, HBQ1, LGMN, SOD1, RNASET2, SERPING1, TFPI2, QSOX1, SIAE, GNS, APOA1, TPP1, APBB1, ELSPBP1, CANT1, CALM1, GLG1, LTF, SPINT4, NAGA, PEBP1, ALPL, CTSF, OLFM4, ACP3, AZGP1, PTGDS, DPP7, CLU, ALCAM, VWF, ANXA2, CTSA, PIGR, CTSD, AHSG, FUCA2, C3, GC, UBB, PPIB, CTSB, GALNS, CDH1, LRG1, CPQ, A1BG, KRT10, HEXB, GGH, CSTB, ASAH1, DNASE2, KNG1, CES5A, GLB1, ACTB, NCCRP1, FAM221A, KLK2, HSP90AA1, CTSL, PLBD2, PAM, GALNT6, KRT1, CP, PIP, CLN5, DNASE1L3, GPX5, TXN, PRDX1, CACNA2D1, ADGRG6, PSAP, WFDC2, LCNL1, ALDH1A1

Column: 41598_2025_21778_MOESM6_ESM.xlsx-Spz_Analysis_1-Gene; 41598_2025_21778_MOESM6_ESM.xlsx-Spz_Analysis_2-Gene
Genes (1610): SERPINA5, RPS12, RALB, CPQ, GPX5, MT-ND1, GNAI2, CYRIB, IRGC, CCT4, TEX29, NSFL1C, SPMIP10, PSMB2, SELENOO, HK1, PEX11B, SF3B3, MOGS, RIBC2, SPMIP8, MAIP1, NME2, NAXD, CD81, COPB2, MYH10, LCNL1, CFAP206, IQCN, ACOT7, DPP4, APEH, DNAI2, SERPING1, LYPD4, SYPL1, EFCAB6, TPM4, MTX1, ERP44, GARIN5A, NAXE, PMPCA, GCDH, ACAT1, CCDC188, PRDX4, ACE, SCARB2, THNSL1, RALGAPB, HINT2, TXN, FAM3D, CMBL, RABGGTA, PDHX, PHLPP2, PFAS, IVD, TMEM43, ALOX5, SGTB, NQO2, NDUFC2, TM9SF4, ACAA2, SPTAN1, KRT1, DLAT, GCSH, VPS13A, SENP8, EFTUD2, PSAT1, DTD1, GATD3, NAPRT, LYPLAL1, CCT6A, NIT1, PNPT1, PABPC1L, THOP1, MYH9, ATP6V1C1, GMPPA, SBF1, HRG, ATP6V0D1, RSPH9, GSTO2, WDR1, AIFM1, RARS1, XPNPEP3, SERPINB11, HBQ1, BLVRA, SERPINC1, RAB18, RAB2A, CPA5, ATP1A4, SEC23IP, OTUB2, HNRNPA1, DCTN5, PIWIL1, RNH1, ARMC6, CARS2, TSSK4, PGRMC2, SPMIP5, SHMT2, EIF5A, SLC25A14, LRRC34, NT5E, LSS, AHCY, PABPC1, SLC25A42, NIT2, GNPDA2, DNASE2, SPACA3, OXCT1, COPS2, ODAD3, ANXA4, ACAT2, PYGB, CLIC4, ODF1, SEC13, CLIC2, CFAP91, GNB1, KRT2, MPI, FUCA2, RSPH1, BCL7B, KRT15, TMEM91, PTGR1, PAM, FAAH, ASPSCR1, PPIL6, NIPSNAP2, RBM12, PDILT, FASN, CNP, REXO2, ITGAM, MYG1, MAN2C1, SUCLG1, SPESP1, ESD, PPM1B, NUDCD3, APOA1, SEPHS1, ACSS1, CANT1, ERGIC2, DGUOK, SLC4A11, NIPSNAP3A, WDR48, PCSK4, MMEL1, UBE3A, MS4A14, TBC1D21, LZTFL1, ACSL3, PSMC1, ACTRT2, GPD1L, SND1, ASAH1, CAMP, EIF3B, PPID, HMOX2, SDHC, DNAJC11, SPCS3, AGPS, CFAP65, ANTXRL, PSMD1, LCP1, SNX27, RAB32, PCBP1, CUTA, TTLL12, DHRS2, HACD3, PDCD6, PLBD2, YWHAE, ARSA, KRT80, ESYT1, CATIP, DLEC1, SYNGR4, BIN2, PRKCSH, NUCLEOLIN, AKAP3, ENO1, SLC44A5, PICALM, CCDC81, SERPINB5, HNRNPA2B1, GLOD4, MCCC2, NME7, CFAP44, PSMA1, AK7, AK8, CBR1, NDUFA13, ATP6V1A, MT-CO1, PCMT1, SLC25A13, TRMT11, CMPK1, DNAH17, EIF3L, ARF6, KLHL10, VTA1, SORD, ACSL1, PCCB, KYAT3, SNAP23, XPO1, DCPH1, JMJD7, RSPH3, EFCAB5, GSTM4, GK, TXNL1, VWA8, KRT76, SLC25A24, PIP, RAN, SEMA3G, TUFM, DNAH7, PLPP1, PDIA4, HSP90AA1, DNPEP, ATIC, NDUFAB1, ACO1, PSMD2, GCAT, SPPL2C, TUBB3, SCRN2, EHD1, MMP9, RAB1A, NDUFA10, NUDT3, PSMD14, GARIN4, HNRNPU, RPLP0, PPP4R1, DDX17, MGST3, ACAD9, UQCRC2, L2HGDH, CCT3, NRDC, PREP, ZMYND12, FLOT1, QARS1, PTPRCAP, SNRPN, GLUL, PRDX5, TUSC3, NUP62, CISD1, HADHA, PSMA4, RAB11B, RAD23A, KCTD12, NDUFV2, CYP4B1, DNAH8, PXMP2, EIF4A1, ACAA1, NDUFS1, DHX9, PROM1, CSE1L, CEND1, ACSBG2, FBLN7, PSMA5, CDC50A, TM9SF3, VPS29, LIPE, SLC22A14, SSNA1, ABHD11, ITGAD, EIF4A2, UCHL3, SH3GLB1, CAPZA3, PPA2, TPI1, CD109, TSSK6, DCTN3, TUBA8, EPS15, IMPA1, PARS2, DNAH12, KRT18, PRDX3, UMOD, S100A12, CRAT, RAB4A, PLLP, CPD, LTF, AFG3L2, TAGLN2, CFAP74, RAB7A, GNA13, OTUB1, GRHPR, SPATC1L, CAPNS1, EIF3F, PRPF19, ABHD14B, LAP3, TOM1L1, CSNK2A2, EIF3A, NAMPT, STAT4, TKT, AK1, CCDC40, MT-ATP6, ACTR1A, GGT1, CPPED1, VAPA, ACADM, DDB1, LMAN1, IQUB, VAT1, TOLLIP, TLN1, AIMP2, PGM2, NIBAN2, TNFAIP2, PRSS58, NUDT18, FTL, YOD1, KLK2, AQP7, GAPDHS, PRXL2A, HINT1, VAMP3, GLS2, CBR3, RALGAPA1, SLC28A3, GML, CAT, MLF1, PARG, CTSD, NOXRED1, AKTIP, SSR1, AUH, MINDY3, PPA1, DCUN1D1, TMED9, IQGAP2, PSMB7, REEP6, KARS1, PKDREJ, PSMB1, WWP2, IZUMO2, SLC25A32, DSP, SSR4, MVP, GARIN5B, MAOA, CBR4, MROH5, BZW1, GSPT1, TEKT3, SKIC8, CFAP20, ATP5MG, HTRA2, NCSTN, SPACDR, LETMD1, TOMM34, MROH1, GDI2, ATL3, CALM1, SORT1, MCU, HSDL1, PCYOX1, BCS1L, MLYCD, MOB1B, IBA57, GGH, STK39, CABCOCO1, DCXR, PSMB4, DRC1, EIF3I, SEPTIN7, CTSB, EZR, PDCD6IP, ACADSB, SLC30A1, UQCRC1, QDPR, CSNK2B, EPHX1, SPACA5, IZUMO1, OXSM, PRSS37, STX2, AAAS, CLU, TGM1, ABCF1, LAMP1, LDHC, BPIFA3, MTX2, ARPC2, DNAJA2, PPIB, AK3, SEC23A, PFN3, TPM3, SLC25A6, HSD17B10, COX4I1, PSMC3, RPSA, SUGT1, ATP6V1E1, DRC3, FABP12, SELENOI, WDR77, SPRYD4, CTNNB1, UBA6, MYL12A, NIF3L1, GPI, EIF2S1, NIPSNAP1, TSNAXIP1, SLCO6A1, DUT, CCDC90B, EHD4, DNALI1, CPVL, MME, CUTC, LRRIQ4, ACSL6, ELL, DARS2, LPCAT3, EPCAM, GALE, HSD17B11, DDC, GLYAT, NDUFB10, OPLAH, NDUFS8, TEX47, TXNDC8, GNAQ, ETF1, LRRC57, HERC4, UBB, YWHAG, ACP3, TXNDC17, PSMD13, ERP29, HADHB, MIF, PSMA8, KRT86, NQO1, APPL1, NDUFA9, RNASET2, ATP6V1H, ELSPBP1, MTCH1, MPC2, SAMM50, NDUFB11, PIP4K2C, PRCP, ACTB, PNP, LMAN2, CPT2, SLC25A5, UQCRFS1, EEF1B2, KRT78, DNAI4, ARMC12, TNPO1, UCHL5, EIF3D, GNAS, ATP6V1D, COPG1, NDUFB5, ARPC4, GLRX3, PPP1CA, EFCAB14, NDUFA6, FLNB, HEXB, SERPINB1, DNAJB11, FAF1, STXBP2, PTPA, GARS1, PPEF1, MYO6, PRSS55, CLPP, ACTR2, LNPEP, PITPNA, EFHB, PADI4, IDH2, ROPN1L, ABCB7, GOT2, SPMIP6, ATP5F1A, RPLP1, SLC25A40, PCCA, NCF1, SYNJ2BP, PKD2L2, CIAPIN1, ELOB, MROH2B, CHP1, ACTBL2, TRAPPC12, GPC2, AKR7L, TMED7, CACYBP, ITM2B, PIGR, MSTO1, UCHL1, HOGA1, PPT1, GSS, ACTR3, HNRNPK, ESPN, LRTOMT, HSPA4L, PLSCR1, TUBB6, RAB25, PSCA, ATP6V1B2, PPOX, LHPP, KCNU1, HARS1, CUL1, ROPN1, G6PD, XPO5, BDH1, OPA3, IPO5, VPS35, PPP1CB, LRRC23, TIMM44, CAPN1, CAB39, P4HB, TCP1, PEBP1, HAGH, NDUFB6, SEC61A1, MYL6, SUCLG2, ACP1, TKFC, ETFDH, SMPD4, SPMIP4, TMED2, NPEPPS, PTGES3, CCT8L2, CFAP52, ACRBP, VWA2, DIABLO, EFR3A, PRDX1, UFD1, EEF1G, ANPEP, SF3B1, MECR, PYGL, PFN1, AQP6, KPNA6, VPS18, HSPA5, AGPAT3, HAGHL, NDRG1, RTN3, ACO2, PDHB, NAPSA, TMED10, GDPD1, RAB23, KPNB1, CTSF, RAB14, NDUFS7, PSMD12, ATP6V0A1, POLG2, ARPC3, ATP6V1E2, OAZ3, RDH12, DPP7, SLC25A37, CISD2, SPX, DRC5, GSR, TSGA10, CST8, COPS6, MCAT, SRPRB, SPAG16, PYCR3, GET3, CHKB, SLC36A1, CSTB, GPD2, LCN12, ACRV1, CLGN, YARS2, SCIN, MPST, NAGK, RELCH, MCCC1, PA2G4, PPP2R1B, ISOC2, TEKT1, LRG1, NDUFS2, C1orf56, PLIN3, KRT10, NAGLU, NDUFB7, LMNA, TACSTD2, SPPL2A, PGM1, SLC25A11, SPATA3, ZPBP2, PRMT5, VDAC1, LRRD1, GLO1, MSN, SLC3A2, DPY19L2, CEP76, DYNC1H1, PRKAR1A, CTSL, PRSS50, DNAJC13, NUBPL, NAGA, DLST, RHCG, RPIA, ERMP1, CD47, ELAPOR1, SLC25A3, TRNT1, UTRN, M6PR, TMEM190, CCT6B, SYNGR2, PDPR, SSBP1, PRSS38, SIRT3, GCN1, RAC2, DAD1, COPB1, DDX3X, UBA1, TUBB4B, HSPA2, MTPN, AP2A1, COASY, LTA4H, C3, RAB4B, TBCE, PPP2CB, EFCAB10, YWHAH, GRPEL1, QRICH2, UPK1B, HPRT1, TKTL1, RACK1, LGALS3, SEC31A, DNAH2, ACTN1, ARL6IP5, CYB5D1, OSTF1, EPRS1, ROGDI, HSPA4, CFAP70, GSK3B, ABHD10, PDIA3, SLC25A31, NUDT5, PGAM1, PSMC2, ANXA1, RIDA, ARHGAP1, PSMD11, FDXR, PSMC5, LMNB1, SACM1L, PSMB5, NDUFB4, CKLF, ATP1A1, DDHD1, PPP1CC, HIP1, BPI, ARHGAP9, ANXA11, GLTP, CALR, ADAM29, C1QBP, PAICS, IARS1, OPA1, HNRNPM, NUP54, RPN1, DYNLL1, PTPMT1, NUDT16, HNRNPF, CANX, WDR64, ADA, ALAD, GART, CFAP95, DYNLT1, PPP6R1, NADK2, SPA17, MT-CO3, AARS1, SLC25A4, RRAGA, ARL1, SEC24D, MIMS1, FSCN3, GDE1, SLC26A8, DARS1, SEMA3C, CEP70, MON2, SH3BGRL3, ACTL9, ATP5MK, HYDIN, SDHB, CP, APOOL, PPL, TBCD, CCT5, IDH1, EHHADH, DPEP3, DNAI7, ODF2, ME2, CCDC63, EFHC2, ZAN, GDPD3, ATP2B4, VCL, GAA, PHYKPL, HSP90AB1, NANS, CAND1, CD82, LACTB2, SDR39U1, IGBP1, TUBA4A, SOD1, PFDN2, CIMIP2C, DCTN1, KRT12, RHOA, ARL8B, CTNNA1, CD63, CFAP69, TM9SF2, ACOT13, NDUFS3, SEC11A, DGKA, SLC13A5, PKM, SERPINA1, ACTRT3, TPP2, APMAP, CS, CFAP161, SLC38A1, PGAM2, TPK1, GNAI3, PLS3, RAB3D, DNAJC5B, GLRX5, ALDH5A1, MMP8, MTHFD1, VPS25, NME5, MT-ND5, RSPH14, SGTA, NUP93, DMAC2L, ANGEL2, PSMC4, NHERF1, PARK7, TOM1, CSNK1G2, ARF4, NSF, NDUFB8, FAM78A, NFS1, COPZ1, PSMB3, COPS5, CDH1, MMUT, SPAG17, SRI, CLEC16A, ODAD1, TRIP12, HSDL2, PLCZ1, PDXDC1, PADI2, DDX1, TMEM256, IDE, OGDH, CABYR, SPATA18, GPT, AK4, ADAM9, GLB1L, AK2, HEXA, MYH14, DNAJB13, GALNT6, COPS7B, NDRG3, TMEM126A, ALDH7A1, PGD, PPP4C, GGCT, NT5C3B, NDUFA5, TEKTIP1, IPO7, GNS, DNAJA4, MANEA, PDIA6, AKAP4, SPACA9, HMGCL, ANXA5, PTGES2, FSCN1, RNPEP, PPP2R1A, PPP5C, MYCBP, GHITM, UBXN11, PSMD8, RAB5A, DNAH3, TECR, CAP1, CRYL1, IARS2, SLC25A22, PDE10A, KDELR1, MPDU1, PSMD3, NNT, SPACA1, ACTC1, MORN3, TFG, ATP2A2, SEPTIN10, LIPA, PLBD1, ACLY, HNRNPL, ANXA2, RAB1B, ALMS1, PITRM1, AP2S1, SMS, EEF1D, SLC25A12, GSTO1, TCP11, D2HGDH, CADM1, BAG6, ENO3, MAL2, ATP1B3, CBS, VIM, PDK3, PMPCB, PTGR2, OXSR1, DHRS1, FKBP4, PSMD7, ACTL7A, ELOC, ZMPSTE24, USP14, MYOF, HSPA9, AHNAK, ECHS1, DDOST, COIL, ATP5F1D, CNDP2, NLRX1, PDP1, PDZD9, DHRS7, PSMA3, ACAD8, CTSC, LCMT1, PACRG, KRT27, ARCN1, MLEC, DDAH2, GANAB, STOM, AP1M1, CYCS, PC, HUWE1, MDH1B, PGLS, DHRS7B, PHB2, AGR2, SLC25A10, ARPC5L, KRT72, AP2A2, ALPL, NDUFS4, YWHAZ, HSD17B8, CFAP43, NUP205, NUTF2, LGMN, PM20D1, HYOU1, PSMB6, PTPN6, TEKT5, SQOR, VARS1, ENOPH1, TTC39A, RPN2, CAMK4, GPS1, TWF1, RANBP17, PPME1, DNAL1, SAMD15, QNG1, ADPRS, PDXK, PGK2, HIBCH, LRGUK, CMAS, NDUFA8, SCCPDH, RAB27B, KRT73, ACAD11, EFHC1, DLD, SPAM1, UPK1A, TALDO1, ALDOA, IZUMO4, FUNDC2, CLPB, TMEM38B, LSM3, FIS1, DYNLL2, ACTR10, GYS1, TSN, ARIH2, FBXO6, CLMN, SAR1A, EVPL, VDAC3, RAB2B, PHPT1, HNRNPUL2, NDUFA2, ANXA6, GDI1, SMYD4, ARHGDIB, SUCLA2, PRDX6, CCS, TEX101, WARS1, HSD17B4, TRIM36, PFKL, PFKP, ARPC5, MTAP, CD177, EQTN, MAN2A1, RAB5C, DMXL2, CPNE3, PIGS, REEP5, YWHAQ, GCLC, TSSK1B, RIMOC1, GFUS, MT-ND2, IDH3B, ACACB, COX5A, ECHDC3, LBR, ABCB8, SRXN1, CFL1, SFXN1, NME1, MTHFD2L, POC1B, ALDH1A1, BPNT1, TOMM22, RABEP2, TMX1, MFGE8, PPP2R5A, PSMA7, SLC2A3, PSMA2, STOML2, OLFM4, DHODH, TST, SFXN3, VRK3, LEMD1, ALDH4A1, QSOX1, OSCP1, NDUFV1, ALDH2, HOOK1, FABP3, PRPSAP2, ALLC, AIMP1, FLNA, GARIN3, IMMT, PRKAR1B, CA2, MAPK1, CCDC39, USP5, XPOT, MGAM, RP2, PDHA1, GBA1, WDR54, TUBA1C, UBE4A, ARG2, IQCF1, HSPA1L, ACOT9, MDH1, TTC38, TRAP1, BSPRY, VPS26A, CDC37, SURF1, CFAP251, NSUN4, TMEM231, CPT1B, LDHAL6B, OCIAD1, ETFA, ASRGL1, TIMM50, EIF3M, HSPD1, CKAP4, HADH, DECR1, ECI1, MTCH2, ARMH1, MT-ND4, FH, C8orf82, PCSK5, DDT, KRT75, SPCS2, AKR1B1, MT-CO2, COPS3, ACADVL, SPEM1, FUCA1, COX5B, ARL9, ALDH6A1, CDK5RAP3, PSMD6, EDIL3, GMPS, NUP188, PI4K2A, ERLIN2, RPS3, BTBD16, CYB5R2, GLMN, USO1, ADH5, NGLY1, ACR, USP7, PRSS54, ARF1, CCT2, TMBIM6, PCNA, FBP1, PGP, FABP5, PPP6R2, SLC12A6, MROH7, NUDC, BKGD, HSPBP1, EIF4G2, ALOX15, FSD1L, MYO1D, BCAT2, RAB8B, LUZP2, DNASE1L1, LRP2, DNAI3, KPNA3, PAFAH1B3, MPO, RABGGTB, CFAP61, GARIN2, NT5C1B, HSD17B12, ERO1A, FAHD2A, ARHGDIA, SPTBN1, CSNK2A1, GPX1, CES5A, FNDC8, ANXA3, CSNK1A1, TPP1, DNAH1, FAM81B, NPLOC4, GLS, SERPINB10, COPS8, LANCL2, AP2B1, ALDH9A1, CIMIP2A, UBE2K, DDX56, EEF2, TPT1, PPP6C, RTN4IP1, DNASE1L3, RSU1, DNAJB8, SYNE2, PRDX2, AMACR, PON3, ALB, CCDC27, CALML3, UBR4, NME8, CUL5, ILF2, PSME4, S100A10, ATP6AP1, NT5C2, GOT1, PPP6R3, PFDN5, CLYBL, LAMP2, UBE2M, BAG5, GNPDA1, CUL3, MAP4K1, CPT1A, RDH11, GNPAT, U2AF1L4, SEPTIN12, AMDHD2, CLTC, HACL2, ENTPD1, PLG, TSSK2, CEP135, CUL2, ENDOD1, GET4, ZPBP, FECH, MPP7, NAPA, MYO3B, ELANE, SLC5A8, TUBB, DNAH6, DRC7, HDHD2, STT3B, GSTK1, EIF3E, MARS1, SKP1, HNRNPR, CA1, SMCP, SIRT2, CCAR2, ACADS, CORO1A, GSTM3, PTGDS, RANBP3, PEBP4, PFKM, CRYZ, ARMC8, FUOM, ATP6AP2, CMTM2, NCCRP1, MS4A5, PLCD1, COPS4, ELAVL1, CAPG, BLMH, SLC75A1, SULT1A1, CTH, DPP8, CHDH, RNF123, SPATC1, XPO7, CCT8, TRAPPC4, ADAM2, SPATA20, CYC1, PGS1, MICOS13, SEPTIN4, IQGAP1, OAT, PON2, STAT3, NDUFB3, GSK3A, SERPINB6, ETHE1, LGALS7B, AKR1E2, DRC4, CYBB, NUP210L, WDR7, TMT1A, ITGB2, ARL3, LONP1, ANKRD44, RPL11, ADCK5, STKLD1, IDH3A, IPO9, MMAA, PRKACA, ENPP3, SYMPK, SEBOX, S100A8, PRPF8, ATP5F1C, COTL1, ARFGEF2, ADGB, CLPX, PGGHG, ANKEF1, TMEM11, TEKT4, FLOT2, ATP5PO, C6orf136, UBE2N, GLG1, FSIP2, GLUD1, ABHD17B, XPNPEP1, RAB10, LRRC74A, S100A9, CYB5R3, UPK3A, DNAI1, UGP2, CYBRD1, PEPD, TOMM40, BHMT, TRAPPC3, COPA, DNAJB6, VCP, UGGT1, LETM1, CCDC116, RUVBL1, PGK1, IDUA, EIF3K, LANCL1, GPX4, GALNS, ARRDC5, DBT, ME1, TRIM42, ADAM7, PLTP, CBY2, SLC9B1, ALDOC, EIF6, GSN, TEKTL1, RUVBL2, CCDC136, JUP, PTBP1, TXNRD1, PPP1R7, DPP3, HSP90B1, DNAJC5, PPP3CC, IL4I1, MAP2K2, SRPK2, DRC2, OSBPL9, ETFB, NDUFA12, CARM1, SLC25A1, SPATA19, CTSG, PCYT2, MAN2B1, CFAP221, SHMT1, TSNAX, SATL1, PADI1, INPP5K, CFAP119, OVCA2, WBP2NL, ISOC1, SOD2, APRT, PLEC, IPO4, PPM1A, CFL2, ARIH1
